Paper: PMC12454127
Source: Rummagene, which extracts columns of genes from supplementary tables. Genes are given as human symbols even where the study used another organism, and not in the table's order.

Column: 41390_2024_3775_MOESM6_ESM.xlsx-Sheet1-Unnamed_1
Genes (44): MERTK, THBS4, HSPB1, THBS2, SERPINA5, PLA2G4A, AXL, TYRO3, PDGFB, CD93, TYMP, GAS6, PDGFA, PAG1, FAM3C, TPO, FCGR2A, TIMP1, VWF, CASP3, IL6, APP, GP1BA, SRC, SDC4, VEGFD, PLA2G7, COMP, PDGFRB, GP6, PEAR1, NRP1, CD40LG, SELP, IL1R1, F11, F7, CD69, HGF, SULT1A1, ITGA5, CD109, VEGFA, RARRES2
